Paper: PMC10789816
Source: Rummagene, which extracts columns of genes from supplementary tables. Genes are given as human symbols even where the study used another organism, and not in the table's order.

Column: 41419_2024_6439_MOESM1_ESM.pdf-1-Identity
Genes (14): USP1, USP11, USP14, USP15, USP16, USP19, USP2, USP20, USP21, USP4, USP5, USP6, USP7, USP8

Column: 41419_2024_6439_MOESM1_ESM.pdf-1-Identity_1
Genes (13): BAP1, CYLD, UCHL1, UCHL3, UCHL5, USP20, USP21, USP25, USP28, USP30, USP35, USP36, USP45

Column: 41419_2024_6439_MOESM1_ESM.pdf-1-Identity_2
Genes (10): JOSD1, JOSD2, OTUB1, OTUB2, OTUD1, OTUD3, OTUD5, OTUD6A, OTUD6B, STAMBPL1
